Source: Rummagene, which extracts columns of genes from supplementary tables. Genes are given as human symbols even where the study used another organism, and not in the table's order.

Genes (7): ANGPTL2, ANXA1, C3, CSF1, MDK, NAMPT, SPP1
Column: thnov14p4107s1.pdf-1-ligand

Genes (17): ANGPTL2, CX3CL1, FGF1, FGF2, GAS6, GDF15, IL16, LGALS9, MDK, NAMPT, OSM, POSTN, PROS1, RARRES2, SEMA3A, TGFB1, TGFB3
Column: thnov14p4107s1.pdf-2-PROS1

Genes (13): AXL, CD4, CD44, CMKLR1, CX3CR1, FGFR2, HAVCR2, INSR, LILRB3, MERTK, PTPRC, TGFBR2, TLR4
Column: thnov14p4107s1.pdf-2-AXL

Paper: PMC11234274
